Paper: PMC12207356
Source: Rummagene, which extracts columns of genes from supplementary tables. Genes are given as human symbols even where the study used another organism, and not in the table's order.

Column: ANIE-64-e202425456-s001.pdf-3-4
Genes (10): ETFA CNN3 AHNAK NONO HNRNPC H4C16 FBL RBM4B IDH2 RFC3

Column: ANIE-64-e202425456-s001.pdf-3-GRPEL1
Genes (13): ACTB PRMT1 KMT2B MRPS28 PON2 H1-5 RAN HADH ALDOA RPL12 RPA3 PPP1R10 RPL13A
